Gene lists read by software from the paper's tables and supplementary files (Rummagene). Names were converted to human gene symbols, whatever the organism studied; row order is not kept.

Genes (37): ACSM3, ADGRB1, AHCYL1, AK5, ALX3, AMPD2, ATXN7L1, BPIFA1, BPIFA3, BPIFB1, CBFA2T2, CDC7, CDK14, CDK5RAP1, CSF1, EFCAB10, EPS8L3, GSTM3, GSTM4, KMT2E, METTL16, MNT, NAV3, NCOA3, PAFAH1B1, POT1, RIMS2, RINT1, SGSM2, SMG6, SNTA1, SRPK2, STRIP1, SUCO, TNR, UBL4B, ZZZ3
Column: 12864_2017_3933_MOESM3_ESM.xlsx-protein-coding-Associated_Gene_Name
Caption: were generally a subset of those identified for FST-windows-9 (the exceptions were CFA6:24.56 Mb, CFA1**3**)  Annotation of highly-differentiated regions: description of protein-coding genes found within 0.5 Mb of highly-differentiated regions (Table 2). (XLSX 19 kb)

Paper: PMC5557481
